Source: Rummagene, which extracts columns of genes from supplementary tables. Genes are given as human symbols even where the study used another organism, and not in the table's order.

Genes (11): MET, ZHX2, SRC, RET, MAP2K7, ALK, CSF1R, KIT, CYCS, BTK, FLT3
Column: MCO2-3-e181.nxml--Class
Caption: selective small molecule kinase inhibitors approved by the US FDA are summarized in Table **1**  Summary of approved selective small molecule kinase inhibitorsABLKITHERALKMETRETFGFRTRKFLT3CSF1RRAFMEKPI3KJAKCYCBTKIDH1 and IDH2SRC

Genes (13): MAP2K7, CSF1R, PDGFRB, ROS1, CYCS, ZHX2, ALK, AKT1, RET, MET, KIT, BTK, FLT3
Column: MCO2-3-e181-s003.xlsx-Sheet1-Class
Caption: 1 and the pivotal candidates of small molecule kinase inhibitors are listed in Table **S1**  Supplementary Table S1 Summary of the pivotal candidates of small molecule kinase inhibitors. Data sources: https://clinicaltrials.gov/  Click here for additional data file

Paper: PMC9560750
